Source: Rummagene, which extracts columns of genes from supplementary tables. Genes are given as human symbols even where the study used another organism, and not in the table's order.

Genes (1953): ABCB5, ABCF1, ABCG4, ABHD1, ABHD16A, ABRACL, ABT1, ACACB, ACAD10, ACBD4, ACD, ACMSD, ACOT13, ACP4, ACP5, ACSM4, ACTN1, ADAD2, ADAM11, ADAM19, ADAM20, ADAM21, ADCY3, ADGRF3, ADPRH, ADSL, ADSS1, AGAP4, AGAP6, AGBL5, AGER, AGPAT1, AGXT2, AHCYL2, AHNAK2, AIF1, AIMP1, AKAP11, AKAP19, AKT1, AKT1S1, ALDH16A1, ALDH2, ALG11, ALG2, ALG9, ALKBH2, AMN, AMPD1, AMPH, ANAPC7, ANGPTL4, ANGPTL6, ANGPTL8, ANKAR, ANKK1, ANKRD13A, ANKRD28, ANKRD65, ANKRD9, ANKS1A, ANKS6, ANLN, ANO9, ANP32B, AOAH, AP1M2, AP2A1, AP2A2, AP5B1, APOBEC3A, APOBEC3B, APOBEC3C, APOBEC3D, APOBEC3F, APOBEC3G, APOBEC3H, APOM, AQP8, ARCN1, ARF5, ARFGEF3, ARG2, ARGFX, ARHGAP22, ARHGAP27, ARHGAP31, ARHGEF11, ARHGEF16, ARHGEF2, ARHGEF38, ARL11, ARL17A, ARL17B, ARL2, ARL5C, ARL8A, ARMC12, ARPC3, ASB16, ASCL5, ASH1L, ASNSD1, ASPDH, ASPG, ASPM, ASXL2, ATAD2B, ATAD3A, ATAD3B, ATAD3C, ATAT1, ATF4, ATF5, ATF6B, ATF7IP2, ATG2A, ATG4D, ATL3, ATP1A1, ATP2A2, ATP2C2, ATP5MG, ATP5MJ, ATP6V0D1, ATP6V1D, ATP6V1F, ATP6V1G2, ATP7B, ATRAID, ATXN2, ATXN3, ATXN7L3, B3GALNT1, B3GALT4, B3GALT6, B3GNT9, B4GALNT4, B4GALT4, B4GAT1, BACE1, BAD, BAG5, BAG6, BAK1, BANF1, BATF2, BAX, BBS1, BCAN, BCAS2, BCAT2, BCL2L12, BCL9L, BCO2, BDH2, BEAN1, BET1L, BGLAP, BLTP3A, BNIP5, BRAP, BRD2, BRF1, BRIX1, BRMS1, BRPF3, BRSK2, BTBD6, BTBD7, BTD, BTG4, BTN1A1, BTN2A1, BTN2A2, BTN3A1, BTN3A2, BTN3A3, BTNL2, C10orf53, C10orf71, C11orf52, C11orf68, C11orf86, C12orf57, C12orf76, C13orf42, C14orf180, C16orf86, C16orf95, C19orf38, C19orf73, C19orf81, C19orf84, C1QL1, C1QTNF12, C1QTNF5, C1RL, C1S, C1orf141, C1orf159, C1orf174, C1orf53, C2, C2CD2L, C3orf80, C4A, C4B, C5orf52, C6orf136, C6orf15, C6orf47, C6orf62, CA11, CA7, CAB39L, CACNA1I, CACNA1S, CACNB1, CAD, CALM1, CALML6, CALU, CAMSAP2, CAPN1, CAPSL, CARD8, CARM1, CARMIL1, CARMIL2, CASC3, CASQ2, CATSPER1, CATSPERB, CATSPERZ, CAVIN2, CBFB, CBL, CBX1, CBX6, CBX7, CBY1, CCDC102B, CCDC136, CCDC159, CCDC180, CCDC27, CCDC28A, CCDC43, CCDC63, CCDC85B, CCDC88B, CCDC88C, CCHCR1, CCNL1, CCNL2, CCNT2, CCR7, CCS, CCT3, CD101, CD151, CD163, CD1A, CD1C, CD1D, CD1E, CD2, CD226, CD248, CD27, CD320, CD33, CD37, CD3D, CD3E, CD3G, CD4, CD58, CD5L, CD80, CD9, CDADC1, CDC14B, CDC27, CDC37, CDC42BPB, CDC42BPG, CDC42EP2, CDC6, CDCA3, CDCA4, CDCA5, CDCA7L, CDH1, CDH11, CDH16, CDH3, CDH5, CDHR5, CDK11A, CDK11B, CDK5RAP3, CDKN2D, CDSN, CENATAC, CEND1, CENPA, CENPE, CENPO, CENPT, CEP104, CEP164, CEP170B, CERS4, CES2, CES3, CES4A, CFAP68, CFAP74, CFAP91, CFB, CFH, CFHR1, CFHR3, CFL1, CGB2, CGB3, CGB7, CGB8, CGREF1, CHAT, CHD4, CHGA, CHID1, CHTF8, CIAO2B, CIB4, CIBAR2, CIITA, CIMIP2C, CINP, CISD2, CITED2, CKB, CKLF, CLBA1, CLDND2, CLEC11A, CLEC16A, CLIC1, CLINT1, CLMB, CLPS, CLPSL1, CLPSL2, CLSTN3, CMTM1, CMTM2, CMTM3, CMTM4, CNIH2, COA8, COG6, COG8, COL11A2, COL15A1, COL3A1, COL5A2, COL5A3, COLQ, COPS7A, COPZ2, CORO2A, COTL1, COX16, COX17, COX4I1, COX8A, COX8C, CPLANE1, CPSF2, CPT1C, CPTP, CRABP2, CRACR2B, CRB1, CRHR1, CRIP2, CRISPLD2, CRYAB, CSDE1, CSF3, CSNK1E, CSNK2B, CSRP1, CST6, CTCF, CTRL, CTSD, CTSF, CTSV, CTSW, CTU1, CUTA, CUX2, CWC25, CXCR4, CXCR5, CXXC4, CYB5B, CYFIP2, CYP21A2, CYSLTR2, CYTH2, DAP3, DARS1, DAXX, DBF4B, DBP, DCAF5, DCAKD, DDAH2, DDR1, DDX17, DDX39B, DDX54, DDX59, DDX6, DEAF1, DEF6, DENND1B, DENND2C, DEPDC1, DEXI, DFFB, DGKH, DGLUCY, DHDH, DHRS12, DHX16, DIRAS3, DIXDC1, DKK2, DKKL1, DLAT, DLEU7, DMC1, DNAAF1, DNAH11, DNAI4, DNAJB7, DNAJC15, DNAJC21, DNAJC27, DNAJC4, DNAJC5G, DNAL4, DND1, DNM2, DNMT1, DNMT3A, DOCK6, DOK6, DPAGT1, DPEP2, DPEP3, DPF2, DPH3, DPP3, DPYSL5, DRAP1, DRC1, DRC10, DRC12, DRD2, DRD4, DRGX, DSCAML1, DTNB, DTX1, DUS2, DUSP8, DXO, DYNC1H1, DYNC1LI2, DYNLT5, E2F4, EAF1, EBF1, EBPL, ECSIT, ECT2L, EDC4, EEPD1, EFCAB11, EFCAB13, EFEMP2, EFR3B, EFTUD2, EGFL8, EHBP1L1, EHD1, EHMT2, EIF1AD, EIF2S1, EIF3CL, EIF3G, EIF5, ELF1, ELF3, ELMO1, ELMO3, ELOF1, EMC10, EMC8, EMG1, EMILIN1, EMP2, EMP3, ENKD1, ENOX1, ENTHD1, EPDR1, EPOR, EPS8L2, EPSTI1, ERBB2, ERCC6, ERCC6L2, ERH, ERP29, ESRP2, ESRRA, ETFB, ETV3, ETV3L, ETV7, EXD2, EXOC3L1, EXOC3L4, F13B, FAAP20, FAM124A, FAM170B, FAM171A2, FAM216A, FAM222A, FAM227A, FAM228A, FAM228B, FAM89B, FANCC, FANCE, FAU, FBLN5, FBXL12, FBXL20, FBXL8, FCGRT, FCRL1, FCRL2, FCRL3, FCRL5, FDX1, FDX2, FDXACB1, FERMT3, FGF21, FHOD1, FIBP, FKBP1B, FKBP2, FKBPL, FLNC, FLOT1, FLRT1, FMNL1, FNDC3A, FNDC9, FOSL1, FOXC2, FOXE1, FOXF1, FOXL1, FOXN4, FOXO1, FPR1, FPR2, FPR3, FRMD8, FRMPD2, FSCN3, FSTL1, FTL, FUT1, FUT2, FUZ, FXYD2, FXYD6, FZD2, G6PC3, GABBR1, GABBR2, GABRD, GADD45A, GAL3ST3, GALNT12, GALNT15, GALNT16, GAPDH, GAREM2, GARIN1A, GARIN1B, GARIN2, GARIN5A, GATD1, GCC1, GCKR, GDAP2, GDF3, GFAP, GFM1, GFOD2, GINS2, GIT2, GJC1, GLMP, GLS, GLTP, GMNN, GNB1, GNB3, GNG12, GNL1, GOLGA5, GON4L, GON7, GOSR2, GPANK1, GPATCH4, GPATCH8, GPHA2, GPHN, GPN3, GPNMB, GPR132, GPR137, GPR141, GPR156, GPR162, GPR25, GPR32, GPR37L1, GPR68, GRAP2, GRB7, GRIN2A, GRIN2D, GRM4, GRM8, GRN, GRWD1, GSDMA, GSDMB, GSE1, GSG1L, GSK3B, GSPT1, GSTCD, GTF2E1, GTF2H4, GTF3C1, GTF3C2, GTPBP1, GULP1, GYS1, H1-2, H1-3, H1-4, H1-5, H1-6, H2AC11, H2AC4, H2AC6, H2AC8, H2AX, H2BC1, H2BC11, H2BC12, H2BC15, H2BC4, H2BC5, H2BC7, H2BC8, H3C12, H3C4, H3C6, H4C11, H4C13, H4C2, H4C3, H4C4, H4C6, H4C8, HABP4, HACL1, HADHA, HADHB, HAPLN2, HAS1, HAS3, HAVCR1, HDAC5, HDGF, HEBP2, HECA, HECTD4, HERPUD2, HES5, HEXIM1, HEXIM2, HFE, HGD, HIBCH, HIGD1B, HILPDA, HINFP, HLA-A, HLA-B, HLA-C, HLA-DMA, HLA-DMB, HLA-DOA, HLA-DOB, HLA-DPA1, HLA-DPB1, HLA-DQA1, HLA-DQA2, HLA-DQB1, HLA-DQB2, HLA-DRA, HLA-DRB1, HLA-DRB5, HLA-E, HLA-F, HLA-G, HMBS, HMGA1, HMGN4, HNRNPM, HOATZ, HOXB2, HOXB3, HOXB4, HOXB6, HOXB7, HRAS, HRC, HROB, HS3ST4, HSD11B2, HSD17B14, HSD17B3, HSD17B8, HSDL1, HSF4, HSP90AA1, HSPA1A, HSPA1B, HSPA1L, HSPB2, HVCN1, HYCC1, ICAM1, ICAM3, ICAM5, IER3, IFFO1, IFI16, IFITM1, IFITM10, IFITM2, IFITM3, IFITM5, IFNGR1, IFT172, IFT46, IFT80, IFT81, IGFBP4, IGFN1, IGLON5, IGSF11, IGSF3, IKZF3, IL10RA, IL12A, IL12RB2, IL18, IL20RA, IL21R, IL4I1, IL4R, IL6, IL7R, ILF3, ILRUN, IMPDH1, INAVA, INF2, ING4, INPP1, INSRR, INTS11, INTS12, INTS6, IP6K3, IPO9, IQCB1, IQGAP3, IRF3, IRF5, IRF7, IRF8, ISG20L2, ITGA2B, ITGB3, ITGB8, ITK, ITM2B, ITPK1, ITPR3, ITSN2, IZUMO1, JAG2, JAML, JOSD1, JOSD2, JUP, KANK2, KANK3, KANSL1, KASH5, KAT5, KATNIP, KBTBD6, KBTBD7, KCNA7, KCNC3, KCNG4, KCNJ14, KCNJ4, KCNK13, KCNK3, KCNK4, KCNK7, KCNRG, KCTD10, KCTD19, KCTD20, KDELR1, KDELR3, KDM8, KEAP1, KHK, KIAA0513, KIF14, KIF18B, KIF21B, KIF26A, KIF3C, KIFC1, KIRREL1, KLC1, KLC2, KLHDC10, KLHL29, KLHL36, KLHL7, KLK1, KLK10, KLK11, KLK12, KLK14, KLK15, KLK2, KLK3, KLK4, KLK5, KLK6, KLK7, KLK8, KMT2A, KPNA3, KPNA4, KPNB1, KRI1, KRT10, KRT12, KRT17, KRT19, KRT20, KRT222, KRT23, KRT24, KRT25, KRT27, KRT31, KRT32, KRT34, KRT36, KRT39, KRT40, KRTAP1-1, KRTAP1-4, KRTAP1-5, KRTAP16-1, KRTAP3-2, KRTAP3-3, KRTAP4-16, KRTAP4-2, KRTAP4-6, KRTAP4-8, KRTAP5-1, KRTAP5-4, KRTAP5-5, KRTAP9-4, KRTAP9-6, KRTAP9-7, KRTCAP3, LAD1, LAG3, LAMTOR2, LASP1, LASP1NB, LAYN, LCAT, LCMT1, LCT, LDLR, LEKR1, LEMD2, LEP, LEPR, LGALS12, LGMN, LGR6, LHB, LHFPL5, LHFPL6, LHX9, LIG1, LIN7B, LITAF, LMBRD2, LMNA, LMNTD2, LMOD1, LOC400499, LPAR5, LRFN4, LRRC18, LRRC36, LRRC37A, LRRC37A2, LRRC3C, LRRC4, LRRC46, LRRC47, LRRC4B, LRRC56, LRRC58, LRRC71, LSM11, LSM2, LST1, LTA, LTB, LTBP3, LTBR, LXN, LY6G5B, LY6G5C, LY6G6C, LY6G6F, MAB21L3, MACC1, MACROD1, MAFF, MAJIN, MALSU1, MAMSTR, MAN1A2, MANBA, MAP3K11, MAP3K5, MAP3K9, MAP4K2, MAP7, MAPK13, MAPK14, MAPK8, MAPKAPK5, MAPRE3, MAPT, MARCHF2, MARK2, MARK3, MAS1L, MATCAP1, MATCAP2, MCAM, MCHR1, MCM6, MDC1, MEAK7, MED1, MED24, MED25, MED4, MED6, MED7, MEF2D, MEGF6, MEIOC, MEN1, METTL25B, METTL2B, METTL6, MEX3A, MFSD1, MFSD2B, MFSD6, MGAT3, MGAT5, MIB2, MICA, MICB, MIEF1, MIEN1, MIER1, MLF1, MLF2, MLLT6, MLN, MMAB, MMEL1, MNDA, MOB2, MOG, MOK, MORN1, MPIG6B, MPV17, MPZL2, MPZL3, MRPL10, MRPL11, MRPL20, MRPL23, MRPL24, MRPL4, MRPL49, MRPL51, MRPS18B, MRPS31, MRTFA, MSH5, MSL1, MSTN, MSTO1, MTA1, MTHFSD, MTRF1, MUC16, MUC2, MUC21, MUC22, MUC6, MUCL3, MUS81, MVK, MXRA8, MYBPC2, MYH14, MYL2, MYL4, MYO1B, MYO1F, MYO1H, NAA16, NAA25, NAA40, NAALADL1, NAB1, NABP1, NADK, NADK2, NAE1, NAGS, NANS, NAPSA, NAV1, NAXE, NCAM1, NCAPD2, NCBP1, NCOA1, NCR3, NDUFA7, NDUFB1, NDUFB4, NECTIN1, NEK7, NELFE, NEMP2, NES, NEU1, NEUROD2, NFAT5, NFATC3, NFE2L1, NFKB1, NFKBIL1, NGF, NGLY1, NHERF4, NHLH2, NHSL1, NIP7, NIPAL4, NKAPD1, NKAPL, NKG7, NKIRAS1, NLRP6, NLRX1, NMD3, NME8, NMT1, NOB1, NOL3, NOP2, NOSIP, NOTCH4, NPAS4, NPEPPS, NPIPB6, NPNT, NPTXR, NQO1, NR1D1, NR1D2, NR1H2, NR1I2, NR5A2, NRAS, NRBP1, NRDE2, NRF1, NRM, NRN1L, NRXN2, NSF, NSMCE1, NTF3, NTF4, NTN5, NTRK1, NUBP1, NUCB1, NUDT14, NUDT15, NUDT22, NUDT3, NUP155, NUP42, NUP62, NUTF2, NUTM2G, OAF, OAS1, OAS2, OAS3, ODAD1, ODAD3, OGDHL, OLFM2, OLIG3, OPN1SW, OR14J1, OR2B8, OR2H2, OR2I1, OR2J2, OR2J3, OR2W1, OR6K3, OR6N1, OR7D2, OR7D4, ORMDL1, ORMDL3, OSBPL7, OSGEPL1, OST4, OTOF, OTUB1, OVOL1, OXNAD1, OXSM, P2RY11, PACS1, PACS2, PACSIN1, PAFAH1B2, PALS1, PANK4, PAQR6, PARD6A, PARG, PBX2, PC, PCGF2, PCNX1, PCNX3, PCSK7, PDE4A, PDE4B, PDF, PDGFB, PDP2, PEAR1, PELI3, PERP, PEX10, PEX7, PFDN6, PFN4, PGAP3, PGBD1, PGGHG, PHAF1, PHB2, PHETA1, PHF1, PHF11, PHLDA3, PHLDB1, PHRF1, PIANP, PICK1, PIDD1, PIGH, PIH1D1, PIH1D2, PIN1, PIP4K2B, PKP1, PKP3, PLA1A, PLA2G15, PLA2G4C, PLA2G6, PLAAT2, PLAAT3, PLAAT5, PLBD2, PLCB3, PLCD3, PLCH2, PLCL2, PLD4, PLEK2, PLEKHA4, PLEKHD1, PLEKHG4, PLEKHH1, PLEKHM1, PLXDC1, PMF1, PMS1, PNKP, PNMT, PNPLA1, PNPLA2, PNPO, POGLUT1, POLA2, POLD1, POLQ, POLR1F, POLR1H, POLR2F, POLR2L, POMC, POPDC2, POU2AF1, POU2AF2, POU2AF3, POU2F3, POU5F1, PPA2, PPAN, PPARD, PPFIA3, PPM1G, PPM1L, PPP1CC, PPP1R11, PPP1R12B, PPP1R13B, PPP1R14B, PPP1R15A, PPP1R18, PPP1R1B, PPP2R1B, PPP2R5B, PPP2R5C, PPP3CA, PPP4R3A, PPT2, PPTC7, PRAM1, PRCC, PRDM16, PRDX5, PREB, PRKCSH, PRKCZ, PRLR, PRM1, PRM2, PRMT1, PRMT7, PRR12, PRR15L, PRR3, PRRC2A, PRRG2, PRRT1, PRRT4, PRSS16, PRXL2B, PRXL2C, PSKH1, PSMB10, PSMB3, PSMB8, PSMB9, PSMC1, PSMD13, PSMD3, PSORS1C1, PSORS1C2, PTCH1, PTDSS2, PTGFRN, PTOV1, PTPN6, PTPN7, PTPRC, PTRHD1, PTS, PTX3, PWWP2A, PXT1, PYGM, QTRT1, RAB10, RAB11B, RAB1B, RAB25, RAB3D, RAB3GAP1, RABL3, RAD1, RAD51B, RAD9B, RAI14, RANBP10, RANBP3L, RAPGEF5, RAPGEFL1, RARA, RARB, RARRES1, RASAL1, RASGRP2, RASIP1, RASSF7, RAVER1, RB1, RBM14, RBM28, RBM4, RBM4B, RCBTB1, RCBTB2, RCE1, RCN3, RCOR1, RCOR2, RD3L, RDH11, RDH12, RDH8, RELA, REPS1, RER1, RFTN1, RGCC, RGL2, RGL3, RHBG, RHOD, RIC8A, RIN1, RIN3, RING1, RIPOR1, RIPOR2, RIT1, RITA1, RMI2, RNASEH2B, RNASEH2C, RNF145, RNF214, RNF26, RNF39, RNF5, RNH1, RNPEP, RPE65, RPH3A, RPL10A, RPL13A, RPL15, RPL18, RPL19, RPL23, RPL3, RPLP2, RPP21, RPRML, RPS10, RPS11, RPS18, RPS19BP1, RPS25, RPS28, RPS6KA4, RPS6KA5, RRAD, RRAS, RSL1D1, RSRC1, RTN3, RTTN, RUNDC3A, RUVBL2, RXFP4, RXRB, S1PR2, S1PR5, SAC3D1, SACK1E, SACK1F, SAPCD1, SART1, SATB1, SAXO3, SBK1, SCAF1, SCAND3, SCGB1C1, SCGN, SCHIP1, SCN2B, SCN4B, SCNN1D, SCRN2, SCT, SCUBE3, SCYL1, SDHD, SDSL, SEC61B, SELENOI, SEMA4A, SEPTIN7, SERBP1, SERPINE3, SETDB2, SF1, SF3B2, SF3B6, SFRP4, SFTA2, SGCD, SGIP1, SGSM3, SH2B3, SH2D2A, SH3BP5, SHANK1, SHFL, SHISA4, SHOX2, SIDT2, SIGIRR, SIGLEC10, SIGLEC11, SIGLEC12, SIGLEC14, SIGLEC7, SIGLEC8, SIGLEC9, SIK2, SIKE1, SIPA1, SIPA1L1, SIRT3, SIVA1, SKAP1, SKI, SKIC2, SKP2, SLC10A1, SLC12A4, SLC16A8, SLC17A1, SLC17A2, SLC17A3, SLC17A4, SLC17A7, SLC18A3, SLC1A3, SLC22A10, SLC22A11, SLC22A15, SLC22A25, SLC22A9, SLC24A4, SLC25A15, SLC25A17, SLC25A22, SLC25A39, SLC25A44, SLC25A45, SLC26A8, SLC29A2, SLC30A3, SLC35D1, SLC35D2, SLC35D3, SLC35E2B, SLC35F6, SLC37A4, SLC39A7, SLC39A8, SLC39A9, SLC40A1, SLC44A2, SLC44A4, SLC4A1, SLC5A6, SLC6A16, SLC7A6, SLC7A6OS, SLC8A3, SLC8B1, SLC9A5, SLC9B1, SLC9B2, SMARCA4, SMARCE1, SMC4, SMG5, SMIM29, SMIM47, SMKR1, SMO, SMOC1, SMPD3, SND1, SNN, SNRNP70, SNRPC, SNTB2, SNX11, SNX15, SNX17, SNX29, SNX32, SOCS1, SOCS6, SOX30, SP2, SP4, SP6, SPACA4, SPAG17, SPATA31H1, SPATA32, SPC24, SPDEF, SPDYC, SPEF2, SPHK2, SPIB, SPINDOC, SPPL2C, SPRYD7, SPTA1, SPTBN2, SPTSSB, SRPK1, SRSF5, SSR2, SSU72, ST13, STAC2, STARD3, STARD3NL, STAT1, STAT4, STEAP1B, STH, STIP1, STRIP2, STXBP5L, SUCLA2, SULT2B1, SUN2, SUSD6, SYNGR1, SYNGR4, SYNJ2BP, SYT3, SYT8, SYVN1, TAB1, TACR3, TAF11, TAF1C, TAGLN, TALDO1, TANGO6, TAP1, TAP2, TAPBP, TAPBPL, TAS1R3, TBC1D17, TBC1D2, TBC1D5, TBCK, TBKBP1, TBX15, TBX20, TBX21, TC2N, TCAP, TCF19, TCHP, TCP11, TCTN1, TDP1, TDRD7, TDRD9, TEAD2, TEAD3, TECPR2, TEDC1, TEKT5, TENT5C, TERB1, TERF2, TET2, TEX12, TEX55, TGFBR1, THAP11, THG1L, THRA, THRB, THSD7B, THY1, TIGD3, TIMD4, TIMM17A, TIMM23B, TIMM29, TIMM8B, TIMMDC1, TIPARP, TK2, TLCD5, TM7SF2, TMED1, TMED6, TMEFF2, TMEM101, TMEM116, TMEM143, TMEM151A, TMEM163, TMEM179, TMEM184B, TMEM196, TMEM205, TMEM208, TMEM214, TMEM229B, TMEM240, TMEM25, TMEM273, TMEM39A, TMEM52, TMEM79, TMEM80, TMEM9, TMOD1, TMPRSS13, TMPRSS4, TMUB2, TNF, TNFAIP2, TNFAIP3, TNFRSF14, TNFRSF17, TNFRSF18, TNFRSF4, TNFSF11, TNNI1, TNNT2, TNNT3, TNPO3, TNRC6B, TNXB, TOLLIP, TOMM22, TOMM7, TOP2A, TOP2B, TOP6BL, TP53I3, TP73, TPCN1, TPI1, TPPP3, TPRG1L, TRADD, TRAF3, TRAFD1, TRAPPC4, TREH, TRIM10, TRIM13, TRIM14, TRIM15, TRIM26, TRIM27, TRIM29, TRIM31, TRIM33, TRIM38, TRIM39, TRIM40, TRIM45, TRIM54, TRIM59, TRIP11, TRMO, TRMT112, TRMT61A, TRPM4, TRPT1, TRPV4, TSACC, TSBP1, TSHB, TSKS, TSNAXIP1, TSPAN16, TSPAN2, TSPAN33, TSPAN4, TSTD2, TTC1, TTC12, TTC23L, TTC24, TTC34, TTC36, TTC7B, TTC9, TTF2, TTLL10, TTLL6, TULP1, TULP2, TVP23A, TXLNB, TXNDC11, TYK2, UBE2D3, UBE2E1, UBE2E2, UBE2H, UBE2J2, UBE2T, UBE3B, UBE4A, UBLCP1, UBQLN4, UBR7, UBXN2A, UBXN4, UGT3A2, UNC79, UNG, UPK1B, UPK2, UQCC2, USP10, USP2, USP30, UTP4, VAMP1, VANGL1, VARS1, VARS2, VEGFB, VEPH1, VPS11, VPS29, VPS4A, VPS52, VRK3, VSIG10L, VSTM4, VTCN1, VTI1B, VWA1, VWA7, VWA8, VWF, WARS2, WASHC2A, WBP4, WDCP, WDFY2, WDFY4, WDR20, WDR3, WDR46, WDR70, WDR75, WFDC1, WHR1, WIPF2, WLS, WNT3, WNT9B, WRAP73, WWP2, XPA, XPNPEP3, XPO6, XRCC3, YIF1A, YIPF2, YY1AP1, ZBTB12, ZBTB22, ZBTB41, ZBTB9, ZC3H7A, ZDHHC1, ZDHHC24, ZDHHC7, ZFP36L1, ZFP57, ZFP90, ZFPL1, ZFYVE21, ZFYVE26, ZGLP1, ZKSCAN2, ZKSCAN3, ZKSCAN4, ZKSCAN8, ZNF114, ZNF121, ZNF136, ZNF165, ZNF175, ZNF177, ZNF184, ZNF20, ZNF266, ZNF281, ZNF311, ZNF317, ZNF322, ZNF350, ZNF367, ZNF384, ZNF391, ZNF414, ZNF426, ZNF439, ZNF440, ZNF441, ZNF473, ZNF491, ZNF510, ZNF513, ZNF558, ZNF559, ZNF560, ZNF561, ZNF562, ZNF577, ZNF613, ZNF615, ZNF625, ZNF627, ZNF649, ZNF653, ZNF69, ZNF700, ZNF76, ZNF763, ZNF782, ZNF800, ZNF839, ZNF844, ZNF846, ZNF878, ZNHIT2, ZPBP2, ZRANB3, ZSCAN12, ZSCAN16, ZSCAN23, ZSCAN31, ZSCAN9, ZSWIM9
Column: ijmsv22p1344s3.xlsx-PBC_Whole_blood-ens_gene_id

Paper: PMC11898843 (part 3 of 7)
